Paper: PMC8760213
Source: Rummagene, which extracts columns of genes from supplementary tables. Genes are given as human symbols even where the study used another organism, and not in the table's order.

Column: 431_2021_4213_MOESM3_ESM.xlsx-Supplementary_table_3b-Gene
Caption: in Fig. 3, and details for all genetic disorders are presented in supplementary Table **S3**  Supplementary file3 (XLSX 28 KB)
Genes (36): ABCC8, ABCC9, ACADS, ALDH3A2, AR, CFTR, CHD7, COL1A2, DLG4, DNAAF3, FBN1, FBXO11, FGFR2, FGFR3, FOXF1, GATA6, HRAS, HUWE1, KCNQ2, NF1, NIPBL, NPC1, PLP1, PTPN11, RIT1, SETD5, SHOX, SMN1, SON, TBX19, TSC1, TSC2, UBP1, VPS13B, WAC, ZNF292
